Gene lists read by software from the paper's tables and supplementary files (Rummagene). Names were converted to human gene symbols, whatever the organism studied; row order is not kept.

Genes (715): A1BG, A2M, ACTA2, ACTN1, ADA2, ADAMTS1, ADGRF5, ADGRL4, ADIRF, AIF1, AK1, ALOX5AP, ANGPTL4, ANKRD28, ANXA1, ANXA2, ANXA5, AP1S2, AP2S1, APP, AQP1, AREG, ARHGAP24, ARHGAP29, ARID3A, ARL2, ARL4A, ARPC1A, ARSA, ASAH1, ATF3, ATG101, ATOX1, ATP6V0B, B2M, BANK1, BCAM, BCL11A, BEX3, BGN, BIRC3, BLNK, BLVRB, BRI3, BST2, C11orf96, C12orf57, C12orf75, C1QA, C1QB, C1QC, C1orf162, C5AR1, CALCRL, CALD1, CALHM6, CALM2, CAPG, CAT, CAV1, CAV2, CAVIN1, CAVIN2, CAVIN3, CCDC186, CCDC3, CCDC50, CCDC85B, CCDC88A, CCL14, CCL5, CCN1, CD14, CD151, CD163, CD2, CD27, CD2AP, CD302, CD34, CD36, CD37, CD38, CD3D, CD3E, CD3G, CD4, CD52, CD59, CD63, CD68, CD69, CD74, CD79A, CD79B, CD81, CD83, CD86, CD9, CD93, CDC37, CDH5, CDKN2D, CEBPB, CEBPD, CFD, CFP, CHCHD10, CHPF, CLDN5, CLEC14A, CLEC4C, CLEC7A, CLIC3, CLN8, CLPTM1L, CNN3, CNPY3, COL4A1, COL4A2, COL6A1, COL6A2, COLEC11, COMMD6, COTL1, COX4I2, COX7A1, COX7A2, COXFA4, COXFA4L2, CPA3, CPE, CPVL, CRELD2, CRHBP, CRIP1, CRIP2, CRISPLD2, CRYAB, CSF1R, CSRP1, CSRP2, CST3, CSTA, CTSB, CTSC, CTSG, CTSL, CTSS, CTSZ, CXCL16, CXCR3, CXCR4, CYB561A3, CYBA, CYBB, CYSTM1, CYYR1, DCK, DCN, DDOST, DERL3, DLC1, DNAJB9, DNASE1L3, DSTN, DUSP5, DYNLL1, EAF2, EEF1A1, EEF1B2, EFNA1, EFNB2, EGFL7, EGR1, EID1, EIF4A3, ELK3, ELL2, EMCN, EMP1, EMP2, ENG, EPAS1, ERCC1, ERG, ERGIC3, ERLEC1, ERP29, ESAM, ETS2, F8, FABP4, FAM167B, FAM53C, FAU, FCER1G, FCGR3A, FCGRT, FCMR, FCN1, FCN3, FCRL5, FGL2, FKBP11, FKBP1A, FKBP2, FLNA, FLOT1, FLT1, FOS, FRZB, FTH1, FTL, FXYD1, FXYD6, GADD45B, GAPT, GAS6, GATA2, GEM, GIMAP7, GJA4, GLUL, GMPPB, GNAS, GNG11, GNG7, GPR183, GPX1, GPX3, GRN, GSN, GUCY1A1, GZMB, H3-3B, HCFC1R1, HCK, HDC, HDLBP, HERPUD1, HES1, HES4, HIGD1A, HINT1, HLA-DMA, HLA-DMB, HLA-DPA1, HLA-DPB1, HLA-DQA1, HLA-DQB1, HLA-DRA, HLA-DRB1, HLA-DRB5, HLA-E, HM13, HMOX1, HPGD, HPGDS, HSP90B1, HSPA1A, HSPA5, HSPB1, HSPG2, HVCN1, HYAL2, ICAM2, ID1, ID3, ID4, IDH3A, IFI27, IFI30, IFI44L, IFI6, IFITM3, IFNGR2, IGFBP4, IGFBP5, IGFBP7, IGL, IGLL5, IGSF6, IL1B, IL32, IL33, IL3RA, IL6ST, IL7R, INSR, IRF2BP2, IRF4, IRF7, IRF8, ISG20, ISYNA1, ITGB1, ITM2B, ITM2C, JAM2, JAML, JCHAIN, JSRP1, JUN, KANK2, KCTD12, KCTD5, KDELR1, KDELR2, KDR, KIT, KLF13, KLF2, KLF4, LAMP5, LAPTM4A, LAPTM5, LBH, LDB2, LDHB, LEPROT, LGALS1, LGALS2, LGALS9, LHFPL6, LILRA4, LILRB4, LIMCH1, LIPA, LMAN1, LMAN2, LMNA, LMO2, LPAR6, LRRC26, LST1, LTB, LTC4S, LY86, LY96, LYN, LYZ, MACROH2A1, MAFB, MANF, MAP1A, MAP1B, MAP3K7CL, MAPKAPK2, MARCKS, MARCKSL1, MCAM, MCL1, MEF2C, MEI1, MFAP4, MFGE8, MFSD1, MGP, MGST2, MGST3, MIF4GD, MMRN2, MNDA, MPEG1, MS4A1, MS4A2, MS4A6A, MS4A7, MSR1, MT-ATP6, MT-CO3, MT-CYB, MT-ND4, MT1E, MT1M, MT2A, MYCT1, MYDGF, MYH11, MYL12B, MYL6, MYL9, MYLK, MZB1, NACA, NAMPT, NCF1, NCOR2, NDRG2, NECTIN2, NEXN, NFIB, NHERF2, NIBAN3, NOP53, NOPCHAP1, NOSTRIN, NOTCH3, NOTCH4, NPC2, NPDC1, NR2F2, NR4A1, NRN1, NRP1, NRP2, NUCB2, NUPR1, OAZ1, OAZ2, OFD1, OSTC, P2RY14, PALLD, PALMD, PARK7, PAXX, PCSK7, PDGFRB, PDIA4, PDIA6, PDK1, PDLIM1, PDLIM3, PEBP1, PECAM1, PGF, PHACTR1, PHB1, PHLDA2, PILRA, PIM2, PKIG, PLAC8, PLAC9, PLAUR, PLD4, PLEK, PLK2, PLP2, PLPP1, PLPP3, PLPP5, PLVAP, PNOC, PODXL, POU2AF1, POU2F2, PPFIBP1, PPIB, PPM1K, PPP1R12B, PPP1R14A, PPP1R14B, PPT1, PRCP, PRDX1, PRDX4, PRKCB, PRSS23, PRXL2A, PSAP, PTCRA, PTGIR, PTMA, PTMS, PTN, PTP4A3, PTPRB, PTPRE, PTPRS, PYCARD, RAB11A, RAB11FIP1, RAB13, RAB31, RAB32, RAC1, RACK1, RAMP2, RAMP3, RARRES2, RBP7, RCAN2, RDX, RERGL, RGS1, RGS10, RGS13, RGS16, RGS2, RGS5, RHEX, RHOB, RHOC, RNASE1, RNASE6, RNASET2, RNF130, ROBO4, RPL10, RPL10A, RPL11, RPL12, RPL13, RPL13A, RPL14, RPL15, RPL18, RPL18A, RPL19, RPL21, RPL22, RPL23, RPL23A, RPL26, RPL27, RPL27A, RPL28, RPL29, RPL3, RPL30, RPL31, RPL32, RPL34, RPL35, RPL35A, RPL37, RPL37A, RPL39, RPL4, RPL41, RPL5, RPL6, RPL7A, RPL8, RPL9, RPLP0, RPLP1, RPLP2, RPN2, RPS10, RPS11, RPS12, RPS13, RPS14, RPS15, RPS15A, RPS16, RPS17, RPS18, RPS19, RPS2, RPS20, RPS21, RPS23, RPS25, RPS27, RPS27A, RPS28, RPS29, RPS3, RPS3A, RPS4X, RPS5, RPS6, RPS6KA4, RPS7, RPS8, RPS9, RPSA, RRBP1, RUBCN, RUNX2, S100A10, S100A11, S100A13, S100A16, S100A4, S100A6, S100A8, S100A9, SAMHD1, SAT1, SCT, SDC1, SDF2L1, SEC11C, SEC14L1, SEC61B, SEC61G, SEC62, SEL1L, SEL1L3, SELENOM, SELENOP, SELENOS, SELENOW, SELL, SELPLG, SERPINB6, SERPINF1, SERPING1, SERPINH1, SFT2D2, SH3BP5, SIL1, SKP1, SLAMF7, SLC7A7, SMIM5, SMPD3, SNCG, SNRNP25, SNX3, SOCS2, SOCS3, SOD2, SOD3, SOX17, SOX18, SOX4, SPAG4, SPARC, SPARCL1, SPATS2, SPCS1, SPCS2, SPCS3, SPI1, SPIB, SPINT2, SPRY1, SPTBN1, SRGN, SRM, SRP14, SRPRB, SSR3, SSR4, ST6GALNAC4, STMN1, STOM, STX7, SUB1, SUSD1, SYK, TACC1, TAGLN, TAGLN2, TCEAL4, TCEAL9, TCF4, TCIM, TCL1A, TENT5C, TFPI, TGFB1I1, TGFBI, TGFBR2, TGM2, THBD, TIE1, TIMP1, TIMP3, TINAGL1, TKT, TM4SF1, TM4SF18, TMEM204, TMEM255B, TMSB10, TNFRSF13B, TNFRSF17, TNFSF10, TNFSF13B, TPD52, TPM1, TPM2, TPM4, TPP1, TPSAB1, TPSB2, TPSD1, TRAF4, TSC22D1, TSPAN13, TSPAN7, TXN, TXNDC11, TXNDC15, TYMP, TYROBP, UBE2J1, UCP2, UGCG, UNC93B1, VAMP5, VAMP8, VIM, VMP1, VPREB3, VWA5A, VWF, WWTR1, XBP1, YBX1, YBX3, YPEL5, YWHAE, ZEB2, ZFAT, ZFP36L2, ZNF706
Column: JCTH-12-765-s002.xlsx-Table_S2_Main_cell_CellMarker-gene

Genes (267): A2M, ABCA1, ABI3, ADAP2, AIF1, AKR1B1, ALDH1A1, ALDOA, APOBEC3A, APOC1, APOE, ARL4C, ARL6IP1, ARPC2, ASAH1, ATP1B1, ATP5MJ, AXL, B2M, BASP1, BCL2A1, BID, BLVRB, C1QA, C1QB, C1QC, C1orf54, C2, C6orf62, CALHM6, CARD16, CCL3, CCL3L3, CCL4, CCL4L2, CCR1, CD14, CD163, CD37, CD4, CD44, CD48, CD52, CD59, CD5L, CD63, CD68, CD74, CD81, CD84, CD9, CETP, CFD, CFL1, CFP, CISD2, CLIC2, CLTC, CORO1A, COTL1, CPVL, CREG1, CSF1R, CST3, CSTA, CTSB, CTSC, CTSD, CTSL, CTSS, CXCL12, CYBA, CYTIP, DAB2, DST, EMP3, EPB41L2, ETV5, FABP3, FCER1G, FCGR3A, FCGRT, FCN1, FEZ2, FGL2, FGR, FOLR2, FPR3, FRMD4A, FRMD4B, FTL, FUCA1, GATM, GLUL, GMFG, GPNMB, GPR137B, GPR34, H3-3A, HCK, HLA-DMA, HLA-DMB, HLA-DPA1, HLA-DPB1, HLA-DRA, HLA-DRB1, HLA-DRB5, HLA-E, HMOX1, HNMT, HSP90B1, HSPA1A, IFI27, IFI6, IFIT2, IFITM2, IFITM3, IFT74, IL10RA, ITM2B, LGALS1, LGALS3BP, LGALS8, LGMN, LILRB2, LILRB5, LIPA, LST1, LY6E, LY96, LYN, LYST, LYVE1, LYZ, MAF, MAFB, MARCKS, MARCO, MCOLN1, ME1, MERTK, MFSD1, MNDA, MPEG1, MRC1, MS4A4A, MS4A6A, MS4A7, MSR1, MT-ATP6, MT-CO2, MT-CO3, MT-CYB, MT-ND1, MT-ND2, MT-ND3, MT-ND4, MYL6, MYO9A, NAMPT, NAP1L1, NBEAL1, NDST3, NPC2, NR1H3, NRP1, OAZ1, P2RY13, P4HA1, PDK4, PFN1, PHACTR2, PILRA, PLAC8, PLD3, PRCP, PRDX1, PRELID1, PRNP, PSAP, PSMB9, PTPN6, PTPRC, RAB32, RBP7, RGL1, RGS2, RHOC, RNASET2, RPL10, RPL11, RPL26, RPL28, RPL32, RPL34, RPL35A, RPL36A, RPL39, RPL41, RPS14, RPS15A, RPS19, RPS24, RPS26, RPS27, RPS28, RPS29, RPS8, S100A11, S100A12, S100A4, S100A6, S100A8, S100A9, SAT1, SCARB2, SCD, SCIMP, SDC3, SELENOP, SERINC1, SERPINA1, SERPING1, SH3BGRL3, SIGLEC1, SLC2A3, SLC40A1, SLC7A8, SLCO2B1, SMPDL3A, SNX10, SNX6, SOD2, SPATS2L, SPI1, SPN, SRGN, STOM, STXBP2, SUCNR1, TCF4, TCF7L2, THBS1, TIMD4, TIMP1, TMBIM6, TMEM123, TMEM37, TMEM59, TMT1A, TNFRSF1B, TNFSF10, TPP1, TREM2, TSPAN4, TSPO, TYMP, VAMP5, VCAM1, VCAN, VMO1, VSIG4, WARS1, WSB1, WWP1, ZFP36L1, ZFYVE16
Column: JCTH-12-765-s003.xlsx-Table_S3_MPs_CellMarker-gene

Genes (166): ACTA2, ACTB, ADAMTSL2, ADH1B, ADIRF, AEBP1, ALDH1A1, ANXA1, ARHGDIB, ASPN, BCAM, BGN, C11orf96, C1R, C1S, C7, CCDC80, CCL2, CCL21, CCN1, CD63, CD74, CD81, CEBPD, CFH, CLEC11A, CLEC2B, COL14A1, COL1A1, COL1A2, COL3A1, COL4A2, COL5A1, COL6A1, COL6A2, COL6A3, COLEC11, COXFA4, CRIP1, CST3, CTSC, CTSD, CXCL12, CYBA, DAAM1, DCN, DPT, DSTN, ECM1, EFEMP1, EFEMP2, EMILIN1, EMP3, ENG, F2R, FABP4, FBLN1, FBLN5, FCGRT, FN1, FSTL1, FTL, G0S2, GADD45B, GGT5, HLA-DPA1, HLA-DRA, HLA-DRB1, IFITM1, IFITM3, IGF2, IGFBP3, IGFBP4, IGFBP6, IGFBP7, IL32, INMT, ISLR, ITGBL1, LAMB1, LGALS3BP, LHFPL6, LRP1, LTBP4, LUM, LXN, LY6E, MARCKS, MARCKSL1, MCAM, MFAP4, MFGE8, MGP, MMP2, MMP23B, MYH11, MYL6, MYL9, NNMT, NPC2, NR2F1, OLFML3, PCOLCE, PCSK7, PDGFRA, PHLDA2, PLN, PLTP, PPIB, PPIC, PRELP, PRSS23, PTGDS, QSOX1, RAMP1, RARRES1, RARRES2, RBP1, RCN3, RERGL, RGS5, RPL12, RPL13, RPL28, RPL36, RPL37, RPL39, RPLP1, RPS12, RPS15, RPS15A, RPS17, RPS18, RPS23, RPS24, RPS28, RRBP1, S100A10, S100A11, S100A13, SERPINF1, SERPING1, SPARC, SPARCL1, SPON2, SRPX, SSR2, TAGLN, TCEAL4, TCEAL9, TFPI, THBS2, THY1, TIMP1, TIMP2, TM4SF1, TMEM176A, TMEM176B, TMSB10, TPM1, TPM2, TPT1, TSPAN4, TYROBP, VCAN, VKORC1
Column: JCTH-12-765-s004.xlsx-Table_S3_mesenchymal_cells_Cell-gene

Genes (2024): AATF, ABCA2, ABCB9, ABCC1, ABCC12, ABCG1, ABL1, ABL2, ACAA2, ACACA, ACACB, ACADVL, ACAP2, ACER2, ACKR3, ACO1, ACOT2, ACP2, ACP5, ACSF2, ACSL1, ACSL3, ACSL4, ACSL5, ACSL6, ACSM5, ACTR1A, ACVR1, ACVR1B, ADAM15, ADAM17, ADAM22, ADAMTSL3, ADD1, ADGRA3, ADGRB3, ADGRE2, ADGRL4, ADM, ADORA1, ADPRS, ADRA1A, ADRB2, AEN, AFAP1, AFF1, AFF2, AFTPH, AGA, AGBL3, AGT, AGTR2, AGXT2, AIFM1, AIFM2, AIM2, AIRE, AK5, AKAP14, AKIRIN1, AKR1C1, AKR1C2, AKR1C3, AKT1, AKT2, ALDH3A2, ALKAL1, ALOX12, ALOX15, ALOX5, AMACR, AMBRA1, AMPD1, AMZ2, ANGPTL6, ANKHD1-EIF4EBP3, ANKLE2, ANKRD16, ANKRD39, ANO8, ANOS1, ANTXR1, ANTXR2, ANXA6, AP1B1, AP1G1, AP1M1, AP1M2, AP1S1, AP1S2, AP1S3, AP3B1, AP3B2, AP3D1, AP3M1, AP3M2, AP3S1, AP3S2, AP4B1, AP4E1, AP4M1, AP4S1, APAF1, APBA1, APEX2, APIP, APOL4, APPL1, APRT, AQP6, AR, ARC, ARF1, ARHGAP12, ARHGAP31, ARHGEF2, ARHGEF7, ARL3, ARL6IP5, ARL8B, ARMC10, ARRB2, ARSA, ARSB, ARSD, ARSG, ART1, ASAH1, ASAH2, ASB10, ASB6, ASB9, ATAD3A, ATF3, ATF4, ATF6, ATG101, ATG13, ATG14, ATG2A, ATG2B, ATG5, ATG7, ATM, ATP10B, ATP13A2, ATP1A3, ATP2A1, ATP2A3, ATP5IF1, ATP5MC3, ATP5MG, ATP5MGL, ATP5MK, ATP6AP1, ATP6V0A1, ATP6V0A2, ATP6V0A4, ATP6V0C, ATP6V0D1, ATP6V0D2, ATP6V0E1, ATP6V0E2, ATP6V1A, ATP6V1B1, ATP6V1B2, ATP6V1C1, ATP6V1C2, ATP6V1D, ATP6V1E1, ATP6V1E2, ATP6V1G1, ATP6V1G2, ATP6V1H, ATP7A, ATP7B, ATRX, ATXN1L, AUP1, AVP, B2M, B4GALT3, BACH1, BACH2, BAD, BAG3, BAG5, BAG6, BAK1, BANF2, BAX, BBC3, BBOF1, BCAP31, BCAS3, BCL10, BCL2, BCL2A1, BCL2L1, BCL2L10, BCL2L11, BCL2L12, BCL2L14, BCL2L2, BCL3, BCLAF1, BDKRB2, BDNF, BECN1, BFAR, BHMT2, BID, BIK, BIRC2, BIRC3, BIRC6, BLK, BLOC1S1, BLOC1S2, BMF, BMP4, BMP5, BMPR1B, BNIP3, BNIP3L, BOK, BORCS5, BORCS6, BPI, BRCA1, BRCA2, BRSK2, BTG2, BTK, C12orf75, C16orf96, C1orf74, C20orf202, C7orf57, C8B, C9orf72, CA11, CA9, CAAP1, CACFD1, CACNA1C, CALB1, CALCOCO2, CAMK2B, CAMKK2, CAMP, CAPN1, CAPN2, CAPNS1, CAPSL, CARS1, CASP1, CASP10, CASP12, CASP14, CASP2, CASP3, CASP4, CASP5, CASP6, CASP8, CASP8AP2, CASP9, CAV1, CBL, CBS, CBY3, CCAR2, CCDC149, CCDC158, CCDC184, CCDC30, CCDC61, CCDC70, CCK, CCL7, CCL8, CCM2, CCNC, CCNE1, CCT5, CCT6A, CD14, CD164, CD200R1, CD24, CD27, CD28, CD300A, CD38, CD3E, CD44, CD5, CD63, CD68, CD70, CD74, CD79A, CD84, CDC23, CDC25B, CDC37, CDC42, CDC42BPA, CDH1, CDIP1, CDK18, CDK5, CDK5R1, CDK6, CDKN1A, CDKN2A, CDKN2AIP, CDKN2D, CDT1, CDYL, CEBPB, CENPH, CENPI, CENPL, CENPO, CENPW, CEP15, CEP192, CEP295, CEP85L, CEPT1, CER1, CERS3, CERT1, CES3, CFAP100, CFAP157, CFAP65, CFAP73, CFDP1, CFLAR, CGREF1, CHAC1, CHCHD10, CHD1L, CHEK2, CHGA, CHLSN, CHMP1A, CHMP2A, CHMP2B, CHMP3, CHMP4A, CHMP4B, CHMP4C, CHMP5, CHMP6, CHMP7, CHRNA5, CHST4, CHUK, CIB1, CIB4, CIDEB, CIMAP3, CIMIP2A, CIRBP, CISD1, CISD2, CLDN18, CLEC16A, CLIC5, CLIP2, CLN3, CLN5, CLNK, CLTA, CLTB, CLTC, CLTCL1, CLU, CMAS, CNIH4, CNTNAP1, CNTRL, COA8, COG2, COG5, COL2A1, COL4A3, COPE, CORO1C, CORO2B, CP, CPLX2, CPM, CPTP, CPZ, CRADD, CRCP, CREB3, CREB3L1, CRH, CRIP1, CRYAB, CS, CSF2, CSNK2A1, CSNK2A2, CSNK2B, CST7, CST9L, CTBP1, CTH, CTIF, CTLA4, CTNNA1, CTNS, CTSA, CTSB, CTSC, CTSD, CTSE, CTSF, CTSG, CTSH, CTSK, CTSL, CTSO, CTSS, CTSV, CTSW, CTSZ, CTTN, CUL1, CUL2, CUL3, CUL4A, CUL5, CWC22, CX3CL1, CX3CR1, CXCL12, CXCL13, CYB561D1, CYB5B, CYBB, CYCS, CYLC1, CYLC2, CYLD, CYP1B1, CYP2R1, DAB2IP, DAP, DAP3, DAPK1, DAPK2, DAPK3, DAPL1, DAXX, DAZAP1, DBH, DCAF13, DCC, DCLRE1C, DCN, DDI1, DDIAS, DDIT3, DDIT4, DDN, DDRGK1, DDX1, DDX3X, DDX47, DDX5, DDX52, DEDD, DEDD2, DEF8, DEFB108B, DEFB119, DEGS1, DELE1, DEPDC5, DEPP1, DEPTOR, DET1, DHODH, DHRS11, DHRS13, DHRSX, DHX15, DIABLO, DIDO1, DIP2B, DIS3L, DIS3L2, DIXDC1, DLAT, DLD, DNAJA1, DNAJC10, DNASE2, DNASE2B, DND1, DNM1L, DNMT1, DOK4, DPF2, DPP4, DPP7, DPPA5, DPYS, DRAM1, DRAM2, DTNB, DYNC1H1, DYRK2, E2F1, E2F2, EBI3, EBLN1, EBP, ECI1, EDA2R, EDF1, EEF1A1, EEF1A2, EFCAB7, EFCC1, EGFL6, EID1, EIF2AK2, EIF2AK3, EIF2AK4, EIF3F, EIF4B, EIF4EBP3, EIF4G1, EIF4G2, EIF6, ELANE, ELAPOR1, ELF2, ELL3, ELMO3, EMC2, EMILIN3, EML6, ENDOV, ENGASE, ENO1, ENTPD4, EP300, EPHA2, EPM2A, EPM2AIP1, EPO, ERBB3, ERCC4, ERCC6, ERN1, ERN2, ERO1A, ERP29, ERVV-2, ESPNL, EVI2B, EXOC1, EXOC4, EXOC7, EXOC8, EXT1, EYA1, EYA2, EYA3, EYA4, F7, FABP12, FADD, FADS2, FAF1, FAIM, FAIM2, FAM120B, FAM124A, FAM161A, FAM162A, FAM163B, FAM186A, FAM186B, FAM217A, FAM219B, FAM86B1, FAM89B, FANCD2, FANCG, FAS, FASLG, FASTK, FBH1, FBXL2, FBXL20, FBXO7, FBXW10B, FBXW11, FBXW12, FBXW5, FBXW7, FDFT1, FDX1, FDXACB1, FEM1A, FEM1B, FEM1C, FER, FERRY3, FES, FEZ1, FEZ2, FGA, FGB, FGF10, FGF3, FGFR1, FGFR3, FGG, FGR, FHIT, FIGNL1, FIMP1, FIS1, FLCN, FMO3, FNDC11, FNDC3B, FNIP2, FOLR3, FOSB, FOXF1, FOXK1, FOXK2, FOXO1, FOXO3, FOXP4, FRG1, FSTL1, FTH1, FTL, FTMT, FUBP1, FUCA1, FXN, FYCO1, FYN, FZD1, FZD5, FZD9, G0S2, G6PD, GAA, GAB2, GABARAP, GABPB2, GABRG3, GALC, GALNS, GALNTL6, GAPDH, GAPT, GAR1, GARNL3, GATA1, GATA2, GATA4, GATA5, GATD3, GBA1, GCC2, GCLC, GCLM, GCSH, GDAP2, GDI1, GDNF, GDPD1, GDPD3, GEMIN2, GFAP, GFRAL, GGA1, GGA2, GGA3, GGCT, GHITM, GINS1, GLA, GLB1, GLO1, GLS, GLS2, GLUD1, GLUD2, GM2A, GML, GNAI2, GNAI3, GNAT2, GNG12, GNPTAB, GNPTG, GNS, GOLGA2, GOT1, GP9, GPC1, GPER1, GPR137, GPR137B, GPR15, GPR61, GPR88, GPSM1, GPX1, GPX4, GRAMD1A, GRB2, GRHPR, GRINA, GRN, GRPEL1, GSDMA, GSDMB, GSDMC, GSDMD, GSDME, GSK3A, GSK3B, GSKIP, GSS, GSTA5, GSTP1, GTF2E2, GTF2F1, GTF2H1, GTF3C3, GUSB, GZMB, H2AC20, H2AC4, H2AC7, H2BC14, H2BC3, H3-3B, H3C1, H3C2, H3C6, H4C1, H4C16, HACL1, HAX1, HCAR3, HCN1, HDAC1, HDAC6, HDGFL1, HERC1, HERPUD1, HEXA, HEXB, HEXD, HGF, HGS, HGSNAT, HIC1, HIF1A, HIGD2B, HINT1, HIP1, HIP1R, HIPK1, HIPK2, HLA-B, HLCS, HM13, HMGB1, HMGB2, HMGCR, HMOX1, HNRNPA1, HNRNPK, HNRNPR, HOXA2, HOXB13, HOXD9, HPS6, HRAS, HRK, HS3ST3A1, HS6ST2, HSBP1, HSP90AA1, HSP90AB1, HSPA1A, HSPA1B, HSPA8, HSPB1, HSPB7, HSPB8, HTR2B, HTRA2, HTT, HUWE1, HYAL1, HYAL2, HYCC1, HYOU1, ICAM1, ICOSLG, IDH2, IDS, IDUA, IFI16, IFI27, IFI27L1, IFI27L2, IFI35, IFI44, IFI6, IFNA7, IFNAR1, IFNAR2, IFNB1, IFNG, IFNGR1, IFNGR2, IGF1, IGF2BP2, IGF2R, IGSF9, IKBKB, IKBKE, IKBKG, IL10, IL10RA, IL12A, IL13, IL13RA2, IL18, IL19, IL1A, IL1B, IL1RAP, IL2, IL20RA, IL33, IL4, IL4R, IL6, IL6R, IL6ST, IL7, IMPG2, INCA1, INF2, ING2, ING5, INHBA, INHBB, INHBC, INPP4A, INS, IPO9, IQCK, IREB2, IRF1, IRF2, IRF9, IRGM, ISG20, ITGA6, ITGAE, ITGAM, ITGAV, ITGB4, ITGB8, ITM2C, ITPA, ITPR1, ITPRIP, IVNS1ABP, IWS1, JAK1, JAK2, JAK3, JDP2, JKAMP, JMY, JUN, JUP, KAT5, KAT8, KATNAL2, KATNBL1, KBTBD4, KCNJ6, KCNMB2, KCTD19, KDM1A, KDM4A, KDR, KEAP1, KGD4, KIAA0232, KICS2, KIF18A, KIF25, KIF7, KIT, KITLG, KLF1, KLF3, KLHL10, KLHL11, KLHL22, KLHL28, KLHL3, KRCC1, KRT18, KRT222, KRT72, KRT73, KRT78, KRT8, KRT83, KRTAP10-4, KRTAP10-9, KRTAP20-3, KRTAP4-3, KXD1, LACC1, LACRT, LAIR1, LAMP1, LAMP2, LAMP3, LAMTOR1, LAMTOR2, LAMTOR3, LAMTOR4, LAMTOR5, LAPTM4A, LAPTM4B, LAPTM5, LARP1, LAT, LAT2, LAX1, LCK, LEFTY1, LEP, LEPR, LEPROTL1, LGALS12, LGALS3, LGALS8, LGALS9, LGMN, LHFPL3, LIAS, LILRA2, LIPA, LIPT1, LIX1, LMO7, LMOD1, LONRF1, LPCAT3, LRBA, LRP5, LRRC10, LRRC32, LRRC7, LRRK1, LRRK2, LRSAM1, LSM4, LSM5, LSM7, LTA, LTB, LTBR, LY96, LYN, LYPD3, LYPD4, LZTS1, M6PR, MACO1, MADD, MAEL, MAGEA3, MAGED1, MAN2B1, MANBA, MAP1LC3A, MAP1LC3B, MAP1LC3C, MAP2, MAP2K5, MAP3K1, MAP3K5, MAP3K7, MAP6, MAPK15, MAPK3, MAPK7, MAPK8, MAPK8IP1, MAPK8IP2, MAPK9, MAPT, MARCHF7, MAS1L, MAT2A, MAZ, MBOAT1, MBOAT2, MC4R, MCL1, MCOLN1, MCPH1, MDM2, MDP1, MED12, MED16, MED25, MEFV, MEGF8, MELK, MET, METTL13, MFF, MFN2, MFSD8, MGAT2, MIA, MICU2, MID2, MIF, MILR1, MIMS1, MIP, MKNK2, MLH1, MLKL, MLLT10, MLLT11, MLST8, MMD2, MMP1, MMP9, MNT, MOAP1, MPND, MPO, MPV17L, MPZ, MRGPRX2, MROH2B, MRPL4, MS4A13, MSANTD2, MSH2, MSH3, MSH6, MSX1, MT1G, MT3, MTCL1, MTCL2, MTCL3, MTDH, MTF1, MTM1, MTMR2, MTMR3, MTMR4, MTMR8, MTMR9, MTOR, MTPN, MTRES1, MTURN, MUC1, MUC22, MUL1, MXD3, MYBBP1A, MYH14, MYH9, MYOZ3, MYPN, MYRIP, NACC2, NAGA, NAGLU, NAGPA, NALF2, NANOS3, NAPB, NAPSA, NAV1, NBN, NCAPH, NCBP3, NCK1, NCK2, NCKAP1, NCOA4, NDEL1, NDST1, NDUFA13, NDUFS3, NECAB2, NECAP1, NEDD4, NEK11, NEU1, NFATC4, NFE2L2, NFIC, NFKB1, NFS1, NGF, NGFR, NGLY1, NHERF1, NIFK, NIPSNAP2, NKRF, NKTR, NKX3-1, NLE1, NLRC4, NLRP1, NLRP2, NLRP3, NLRP6, NLRP7, NME2, NME5, NMNAT2, NMT1, NOB1, NOC2L, NOD1, NOD2, NOG, NOL3, NOL4L, NOL8, NONO, NOP10, NOP16, NOS3, NOX1, NPC1, NPC2, NPRL2, NPTN, NQO1, NR4A2, NR4A3, NRARP, NRBP1, NRBP2, NRF1, NRROS, NSF, NSMF, NT5M, NTN1, NUP133, NUP43, NUPR1, NUTF2, NXT1, OBP2A, OCA2, OGG1, OLFM1, OPA1, OPRPN, OPTN, OR10AD1, OR1A1, OR1G1, OR1N2, OR2M5, OR52N1, OR6C74, OR8B12, OR9Q2, ORMDL3, OSBPL7, OSCAR, OSCP1, OSGIN2, OTUB1, P2RX4, P2RX7, P4HA3, P4HB, PADI4, PAFAH1B2, PAK1IP1, PAK2, PAK5, PAPSS1, PARD3, PARK7, PARP1, PARP2, PAWR, PCBP1, PCBP2, PCDHGA5, PCGF2, PCLO, PCYOX1, PDAP1, PDC, PDCD10, PDCD5, PDCD6, PDE5A, PDHA1, PDHB, PDIA3, PDK1, PDK2, PDPK1, PDX1, PDZK1, PEA15, PEBP1, PELI2, PELI3, PERP, PEX12, PEX14, PEX16, PEX5L, PEX6, PF4, PFDN2, PFKFB3, PGAM5, PGD, PGLYRP4, PGRMC2, PHB2, PHF23, PHGDH, PHIP, PHKG2, PHLDA3, PIAS4, PIDD1, PIGK, PIGL, PIGW, PIH1D1, PIK3C2A, PIK3C3, PIK3CA, PIK3CB, PIK3CD, PIK3CG, PIK3IP1, PIK3R1, PIK3R2, PIM2, PINK1, PIP4K2A, PIP4K2B, PIP4K2C, PIP4P1, PJVK, PKD2, PKIA, PKIB, PLA2G15, PLA2G3, PLA2G4A, PLAAT1, PLAGL2, PLAUR, PLCG1, PLD2, PLD3, PLEKHA5, PLEKHF1, PLEKHM1, PLEKHM2, PLEKHO1, PLK2, PLK3, PLPBP, PLSCR3, PLSCR4, PMAIP1, PML, PMVK, PNN, PNPLA1, POFUT1, POLB, POLDIP2, POLE2, POLR1B, POLR1D, POLR2C, POMZP3, POU4F1, POU4F2, PPARD, PPIA, PPID, PPIF, PPM1F, PPP1CA, PPP1R13B, PPP1R15A, PPP2R1B, PPP3CC, PPP3R1, PPT1, PPT2, PRDX2, PRELID1, PRKAA1, PRKAA2, PRKAB1, PRKAB2, PRKACA, PRKAG1, PRKAG2, PRKAG3, PRKCA, PRKCD, PRKCSH, PRKD1, PRKDC, PRKG2, PRKN, PRKRA, PRMT3, PRNP, PRODH, PROM2, PROX1, PRPF3, PRRG1, PSAP, PSAPL1, PSD3, PSEN1, PSMA6, PSMB4, PSMB6, PSMD10, PSME1, PSME3, PTEN, PTGDR, PTGDS, PTGES3L-AARSD1, PTGIS, PTGR2, PTGS2, PTH, PTPMT1, PTPN1, PTPN2, PTPN22, PTPRC, PTTG1IP, PWP2, PYCARD, PYM1, QARS1, QSOX1, R3HCC1L, RAB2A, RAB32, RAB34, RAB37, RAB39B, RAB3A, RAB3GAP1, RAB3GAP2, RAB4A, RAB7A, RAB8A, RAB9B, RABL3, RAC2, RACK1, RAD23B, RADX, RAF1, RALB, RANBP3, RAP1B, RASIP1, RAVER1, RB1, RB1CC1, RBBP7, RBCK1, RBM34, RBMS2, RBMX2, RD3L, REC114, REG3A, RELA, RER1, RESF1, RET, RETNLB, RETREG1, RETREG3, RFC2, RFFL, RFWD3, RGS6, RHEB, RHOA, RHOT1, RHOT2, RIPK1, RIPK2, RIPK3, RMC1, RNASE13, RNASE2, RNF14, RNF146, RNF152, RNF183, RNF186, RNF220, RNF26, RNF31, RNF32, RNF34, RNF41, RNF5, RNPS1, ROCK1, RPL11, RPL26, RPL36A, RPL8, RPN1, RPP14, RPRD1A, RPS11, RPS12, RPS21, RPS27L, RPS3, RPS3A, RPS6KB1, RPS7, RPTOR, RRAGA, RRAGB, RRAGC, RRAGD, RRM2, RRP1, RRP12, RRP8, RSPH3, RTF1, RTKN2, RTL10, RTL5, RUBCN, RUBCNL, RUFY4, RUVBL2, S100A13, S100A8, S100A9, SACK1E, SAP30BP, SARM1, SAT1, SAT2, SAV1, SAXO5, SBF2, SCAF11, SCAMP4, SCARB2, SCFD1, SCG2, SCGB3A2, SCN11A, SCN2A, SCN2B, SCOC, SCRN1, SCRT2, SDE2, SDR42E1, SEC14L6, SEC22B, SECISBP2L, SELENOK, SELENOS, SEMA3D, SEMA5B, SENP1, SEPTIN4, SERINC3, SERPINA3, SERPINA4, SERPINB1, SERPINE1, SERPINE2, SERPINE3, SESN1, SESN2, SESN3, SFI1, SFN, SFPQ, SFRP1, SFRP2, SGCD, SGMS1, SGPL1, SGPP1, SGSH, SH2D2A, SH3BP4, SH3GLB1, SH3RF1, SHARPIN, SHH, SHISA5, SHISA6, SIAE, SIAH1, SIAH2, SIRT1, SIRT2, SIRT7, SIVA1, SKA1, SKIL, SLAIN2, SLC11A1, SLC11A2, SLC17A3, SLC17A5, SLC1A5, SLC1A6, SLC25A23, SLC25A38, SLC25A5, SLC29A3, SLC31A1, SLC35E3, SLC35F6, SLC35G2, SLC38A9, SLC39A14, SLC39A5, SLC39A8, SLC3A2, SLC40A1, SLC46A3, SLC52A2, SLC6A1, SLC7A11, SLC7A6OS, SLC8A1, SLC8A3, SLCO1C1, SLFN14, SMAD3, SMAD4, SMCR8, SMG1, SMIM9, SMPD1, SMYD2, SNAI1, SNAI2, SNAP23, SNAPIN, SNCA, SND1, SNN, SNRK, SNRNP70, SNRPB2, SNW1, SNX10, SNX12, SNX16, SNX32, SNX4, SNX5, SNX6, SOAT2, SOD1, SOD2, SORL1, SORT1, SP100, SPAG9, SPATA2, SPATA21, SPCS2, SPHK2, SPHKAP, SPINT3, SPO11, SPTLC1, SPTLC2, SPTSSA, SQLE, SQSTM1, SRC, SREBF1, SREBF2, SRPX, SRRM5, SRSF6, SS18, SST, SSTR3, ST6GALNAC3, STAM2, STAT1, STAT2, STAT3, STAT4, STAT5A, STAT5B, STAT6, STBD1, STEAP3, STING1, STK11, STK16, STK17A, STK24, STK25, STK3, STK32C, STK4, STMN3, STMN4, STPG2, STRADB, STUB1, STX4, STXBP1, STXBP2, STYXL1, SULF1, SUMF1, SUPT16H, SUPT5H, SVIP, SYCP1, SYK, SYNE2, SYNPO2, SYT5, SYTL4, SYVN1, TAB2, TAB3, TADA2A, TAF9, TAF9B, TAGLN, TAL2, TAPT1, TARM1, TAS2R41, TAX1BP3, TBC1D13, TBC1D14, TBC1D25, TBK1, TBX18, TCEA3, TCEAL9, TCF20, TCF4, TCF7L2, TCIRG1, TCTN3, TEAD2, TERT, TEX264, TEX47, TF, TFAP2C, TFDP1, TFDP2, TFEB, TFPT, TFRC, TGFB1, TGFB2, TGFBR1, TGFBR2, TGIF1, THAP12, THBS1, THSD7B, TICAM1, TICAM2, TIGAR, TIMM17B, TIMM50, TIMP3, TIRAP, TLE4, TLK2, TLR3, TLR4, TM2D1, TM2D2, TM2D3, TM9SF4, TMBIM1, TMBIM6, TMC4, TMC8, TMCO5A, TMED1, TMED4, TMEM101, TMEM102, TMEM106B, TMEM109, TMEM117, TMEM14A, TMEM150A, TMEM150B, TMEM150C, TMEM161A, TMEM168, TMEM177, TMEM219, TMEM270, TMEM39A, TMEM39B, TMEM41A, TMEM44, TMEM59, TMEM88, TMEM97, TMPRSS11D, TMPRSS3, TMPRSS4, TMX2, TNC, TNF, TNFAIP2, TNFAIP3, TNFRSF10A, TNFRSF10B, TNFRSF10C, TNFRSF12A, TNFRSF17, TNFRSF1A, TNFRSF1B, TNFRSF25, TNFSF10, TNFSF12, TNMD, TNN, TNPO3, TNRC6B, TNXB, TOMM22, TOMM5, TOMM6, TOMM7, TOPORS, TOX4, TP53, TP53BP2, TP53INP1, TP53INP2, TP63, TP73, TPCN1, TPCN2, TPD52L1, TPI1, TPP1, TPT1, TRA2A, TRADD, TRAF1, TRAF2, TRAF5, TRAF7, TRAP1, TREM2, TRHR, TRIAP1, TRIB1, TRIB3, TRIM13, TRIM14, TRIM21, TRIM22, TRIM27, TRIM32, TRIM34, TRIM38, TRIM39, TRIM47, TRIM5, TRIM6, TRIM65, TRIM68, TRIM69, TRIM8, TRIML1, TRIML2, TRPM7, TRPT1, TSACC, TSC1, TSC2, TSLIG3A, TSPO, TSR1, TSSC4, TTC17, TTC4, TTF2, TTLL11, TTLL2, TWIST2, TXN, TXNDC12, TXNDC9, TXNRD1, TYK2, TYROBP, UACA, UBA5, UBAC1, UBAC2, UBB, UBE2D2, UBE2E1, UBE2K, UBE3C, UBE4B, UBL4B, UBP1, UBQLN1, UBQLN2, UBQLN4, UBR4, UBXN2A, UCHL1, UCMA, UFC1, UFL1, UFM1, UGDH, ULK1, UMOD, UNC13D, UNC50, UNC5B, UQCRB, URB2, URI1, USP10, USP13, USP18, USP19, USP21, USP28, USP30, USP33, USP36, USP47, UTP25, UTS2B, UVRAG, VAMP7, VAMP8, VBP1, VCP, VDAC1, VDAC2, VDAC3, VNN1, VPS13C, VPS13D, VPS18, VPS26A, VPS26B, VPS33A, VPS33B, VPS35, VPS4A, WAC, WASHC1, WDFY1, WDFY3, WDR20, WDR24, WDR35, WDR41, WDR44, WDR6, WDR7, WDR70, WDR81, WDR87, WFDC1, WFDC3, WFDC8, WIPI2, WNT4, WNT9A, WWOX, XBP1, XIAP, XPOT, YAP1, YARS1, YBX3, YPEL1, YWHAB, YWHAE, YWHAG, YWHAH, YWHAZ, ZBED4, ZBTB44, ZBTB8A, ZC3H12A, ZC3H7B, ZC3HC1, ZCCHC14, ZCCHC4, ZDHHC23, ZDHHC3, ZDHHC4, ZEB1, ZFP30, ZFP62, ZFP90, ZFTRAF1, ZFYVE16, ZKSCAN3, ZMAT1, ZMPSTE24, ZMYND11, ZNF10, ZNF155, ZNF160, ZNF180, ZNF181, ZNF182, ZNF20, ZNF205, ZNF221, ZNF23, ZNF280A, ZNF280D, ZNF296, ZNF317, ZNF385A, ZNF385B, ZNF407, ZNF419, ZNF446, ZNF449, ZNF484, ZNF506, ZNF543, ZNF547, ZNF565, ZNF606, ZNF622, ZNF639, ZNF653, ZNF678, ZNF691, ZNF697, ZNF749, ZNF766, ZNF865, ZPR1, ZRANB1, ZSWIM2
Column: JCTH-12-765-s005.xlsx-Table_S5_PCD_Marker-gene

Paper: PMC11393837
